Source: Rummagene, which extracts columns of genes from supplementary tables. Genes are given as human symbols even where the study used another organism, and not in the table's order.

Genes (1638): A2ML1, AADACL3, AARD, AASS, ABCA12, ABCA3, ABCA4, ABCB5, ABCG4, ABHD12B, ABHD17C, ABO, ACADL, ACE2, ACKR2, ACOT1, ACOT11, ACOT2, ACOX2, ACP7, ACRV1, ACSBG1, ACSM3, ACSS3, ACTA1, ACTC1, ACTG2, ACTR3C, ADAM12, ADAM19, ADAM22, ADAM23, ADAMDEC1, ADAMTS4, ADAMTSL3, ADAMTSL5, ADAP2, ADCY2, ADCY5, ADCY8, ADCYAP1, ADCYAP1R1, ADGRB1, ADGRF1, ADGRL3, ADH1B, ADH7, ADHFE1, ADIPOQ, ADM2, ADRA1A, ADRA1B, ADRA2C, ADRB2, ADSS1, AEN, AFAP1L2, AFF2, AGAP2, AGFG2, AGR2, AGR3, AGT, AGTR1, AHSP, AIM2, AK7, AKR1B10, AKR1B15, ALDH1A2, ALDH1A3, ALDH1B1, ALDH1L1, ALDH4A1, ALOX12B, ALPL, ALX4, AMMECR1, AMPD3, AMPH, ANG, ANGPTL4, ANGPTL5, ANGPTL7, ANKFN1, ANKK1, ANKRD2, ANKRD33B, ANLN, AP1S3, APBA1, APCDD1L, APELA, APOBEC3A, APOBEC3A_B, APOBEC3B, APOC1, APOC2, APOL1, APOL2, APOL6, AQP7, AQP9, AR, ARFGEF3, ARG1, ARHGAP11A, ARHGEF26, ARL11, ARL5B, ARSF, AS3MT, ASF1B, ASIP, ASPG, ASPM, ASPNAT, ASTN2, ATOH8, ATP10B, ATP12A, ATP13A5, ATP1A2, ATP1B2, ATP6V0A4, ATP6V1B1, AUNIP, AURKA, AURKB, AWAT1, AWAT2, B3GALT5, B3GNT3, B4GALNT2, B4GALNT4, BACH2, BATF, BATF2, BCAR3, BCAS1, BCL2A1, BEAN1, BEST2, BEX5, BHLHE41, BHMT2, BIK, BIRC3, BIRC5, BIRC7, BLM, BLNK, BMAL2, BRCA2, BRINP1, BRIP1, BTBD16, BTC, BUB1, BUB1B, C11orf52, C12orf56, C14orf132, C16orf89, C19orf18, C1QTNF7, C2orf72, C5orf46, C7, C8orf88, C9orf152, CA13, CA3, CA4, CA6, CA9, CAB39L, CACNA1H, CACNA2D2, CACNA2D3, CACNB2, CACNB4, CADM3, CADPS, CALHM5, CALHM6, CAMK2B, CAMP, CAND2, CAPN11, CAPN13, CAPN6, CAPN8, CARD14, CARD6, CARHSP1, CARMIL3, CASP5, CASQ1, CASQ2, CBLN1, CBS, CBX2, CCDC8, CCER2, CCKBR, CCL17, CCL18, CCL2, CCL20, CCL22, CCL27, CCL3, CCL4, CCL7, CCL8, CCNA2, CCNB1, CCNB2, CCNE1, CCNE2, CCR4, CCR5, CCR7, CD164L2, CD177, CD1B, CD2, CD207, CD226, CD24, CD247, CD27, CD274, CD28, CD300E, CD3D, CD3E, CD3G, CD5, CD6, CD7, CD83, CDC20, CDC25A, CDC25B, CDC25C, CDC45, CDC6, CDCA2, CDCA3, CDCA5, CDCA8, CDH12, CDH26, CDH3, CDH4, CDHR1, CDK1, CDK5R1, CDKN2A, CDKN3, CDO1, CEACAM7, CEL, CEMIP, CENPA, CENPE, CENPF, CENPI, CENPK, CENPN, CENPV, CEP55, CES1, CES3, CFAP251, CFAP45, CFAP70, CFAP73, CFTR, CGA, CGAS, CGNL1, CH25H, CHAC1, CHAC2, CHAD, CHADL, CHDH, CHEK1, CHGA, CHI3L2, CHL1, CHP2, CHRM1, CHRM3, CHRM4, CHRNA3, CHRNA5, CHRNA9, CHST1, CIDEA, CIDEC, CILP, CILP2, CIMAP1B, CIMAP1C, CIMAP3, CIMIP2B, CIP2A, CKAP2L, CKM, CKMT2, CKS2, CLDN17, CLDN23, CLDN3, CLDN8, CLEC2A, CLEC2L, CLEC4C, CLEC4E, CLEC4G, CLEC7A, CLMP, CLSPN, CLSTN2, CLXN, CMBL, CMKLR2, CMPK2, CMTM5, CMYA5, CNFN, CNGA1, CNKSR2, CNN1, CNNM4, CNTF, CNTFR, CNTN2, CNTN4, CNTNAP3, COBL, COCH, COL11A1, COL21A1, COL28A1, COL6A6, CORO2B, CPAMD8, CPB1, CPEB1, CPLX3, CPNE6, CPNE7, CRACDL, CRACR2B, CRAT, CRY2, CSDC2, CSF3R, CST7, CTLA4, CTNND2, CTPS1, CTXN1, CUX2, CXCL1, CXCL10, CXCL11, CXCL13, CXCL17, CXCL2, CXCL6, CXCL8, CXCL9, CXCR1, CXCR2, CXCR3, CXCR4, CXCR6, CYP1A1, CYP24A1, CYP27B1, CYP27C1, CYP2E1, CYP2J2, CYP2S1, CYP2W1, CYP3A4, CYP4B1, CYP4F11, CYP4F8, CYP7B1, CYSRT1, DACH1, DACT3, DCD, DCLK1, DCST2, DDAH1, DDC, DDIAS, DDO, DDX60, DDX60L, DEFB4A, DEFB4B, DENND2A, DEPDC1, DEPDC1B, DES, DGAT2L6, DHRS2, DHRS9, DIAPH3, DIO3, DIRAS1, DKK1, DKK2, DKK4, DLG2, DLGAP5, DMGDH, DMRT2, DNA2, DNALI1, DNASE1L3, DNER, DSC2, DSG2, DSG3, DTL, DTNA, DTX3L, DUOXA1, DUSP9, DYNLRB2, DZIP1L, E2F7, E2F8, EBI3, ECT2, EDA, EDAR, EDIL3, EDN3, EEF1AKMT4, EHF, EIF4EBP1, ELANE, ELAPOR1, ELF3, ELMOD1, ELOVL3, ELOVL7, EMILIN3, EMX2, ENHO, ENKUR, ENPP5, ENTPD7, ENTREP1, EPCAM, EPGN, EPHA2, EPHB1, EPHB2, EPHX4, EPN3, EPOP, EPSTI1, ERCC6L, EREG, ERICH2, ERO1A, ERVMER34-1, ESCO2, ESPL1, ESPN, ESRRG, ETNK2, ETV4, EXO1, EXTL1, EZH2, F10, F12, F3, FA2H, FABP5, FABP7, FADS1, FADS2, FAM110C, FAM111B, FAM117A, FAM131C, FAM169A, FAM171A2, FAM171B, FAM180B, FAM221A, FAM234B, FAM3B, FAM3D, FAM43A, FAM47E-STBD1, FAR2, FASLG, FBP1, FBXL22, FBXO10, FBXO45, FCER2, FCGBP, FCGR3A, FCGR3B, FCHSD1, FCMR, FCN1, FERMT1, FFAR2, FFAR4, FGF22, FGFBP1, FGFBP2, FIBIN, FILIP1, FLNC, FLVCR2, FN3K, FNDC1, FNDC5, FOLH1, FOLR1, FOSB, FOSL1, FOXA1, FOXC1, FOXD1, FOXE1, FOXM1, FOXO6, FOXP3, FPGT-TNNI3K, FPR1, FST, FUT1, FUT2, FUT3, FUT7, FXYD6, FZD5, FZD8, GABBR2, GABRB3, GABRD, GAL, GALNT15, GALNT16, GALNT17, GALNT6, GAN, GAP43, GATA3, GATA6, GBP1, GBP3, GBP5, GBP6, GCH1, GCNT4, GDA, GDF15, GDF7, GDPD2, GDPD3, GEN1, GFRA1, GFRA3, GGH, GINS1, GINS3, GINS4, GJA3, GJB2, GJB4, GJB6, GJC2, GJC3, GK, GK3, GLB1L3, GLDC, GLI1, GLI2, GLIS1, GLRB, GLT1D1, GLYATL1, GNA15, GNAZ, GNG7, GNLY, GPC2, GPC4, GPC6, GPD1, GPIHBP1, GPM6A, GPR12, GPR15, GPR15LG, GPR17, GPR171, GPR65, GPR68, GPR84, GPRASP1, GPRASP2, GPRC5D, GPRIN1, GPT, GPX2, GRB14, GREB1, GREB1L, GREM1, GREM2, GRHL3, GRIK5, GRIN3A, GSDMC, GSTA3, GSTM5, GTSE1, GXYLT2, GZMA, GZMB, H2BC9, HAL, HAND2, HAO2, HAPLN3, HAS3, HASPIN, HBEGF, HCAR3, HEATR3, HELLS, HELZ2, HEPHL1, HERC6, HGD, HHATL, HID1, HIF3A, HJURP, HK2, HK3, HMCN2, HMGCS2, HMMR, HOMER1, HORMAD1, HOXA11, HOXB5, HOXD11, HPDL, HPGDS, HPSE, HPSE2, HRCT1, HRH2, HRH3, HRNR, HS3ST2, HS3ST3A1, HS3ST3B1, HS3ST6, HSD11B1, HSD17B1, HSD17B13, HSD3B1, HSH2D, HSPB7, HTR3A, HTR7, HYAL4, ICOS, ID4, IDO1, IFI27, IFI44, IFI44L, IFI6, IFIH1, IFIT1, IFIT3, IGFL1, IGFL2, IGSF9B, IKBKE, IKZF3, IL12RB1, IL12RB2, IL17A, IL17C, IL17D, IL17F, IL1B, IL20, IL21R, IL23A, IL26, IL2RA, IL31RA, IL34, IL36A, IL36B, IL36G, IL36RN, IL37, IL4I1, IL4R, IL6, IL7R, ILDR1, INA, INSYN1, IQCN, IQGAP3, IRAK2, IRF1, IRF7, IRX1, IRX6, ISG15, ISG20, ISLR2, ITGA8, ITGAL, ITK, ITM2A, JADE1, JAK3, JPH2, KANK4, KBTBD8, KCNA6, KCNB1, KCNH2, KCNJ15, KCNJ18, KCNJ2, KCNK10, KCNK2, KCNMB4, KCNQ4, KCTD17, KIAA1549, KIF11, KIF12, KIF14, KIF15, KIF18A, KIF18B, KIF20A, KIF23, KIF24, KIF26A, KIF2C, KIF4A, KLF15, KLHDC7B, KLHDC9, KLK1, KLK10, KLK12, KLK13, KLK6, KLK9, KLRB1, KLRF2, KNDC1, KNL1, KPNA2, KREMEN2, KRT16, KRT24, KRT25, KRT27, KRT28, KRT31, KRT32, KRT33A, KRT33B, KRT35, KRT37, KRT39, KRT4, KRT40, KRT6B, KRT6C, KRT71, KRT72, KRT73, KRT74, KRT77, KRT79, KRT81, KRT82, KRT83, KRT85, KRT86, KRTAP1-1, KRTAP1-3, KRTAP1-5, KRTAP10-1, KRTAP10-10, KRTAP10-11, KRTAP10-12, KRTAP10-2, KRTAP10-3, KRTAP10-4, KRTAP10-5, KRTAP10-7, KRTAP10-8, KRTAP10-9, KRTAP11-1, KRTAP12-1, KRTAP12-2, KRTAP12-3, KRTAP16-1, KRTAP17-1, KRTAP19-1, KRTAP19-5, KRTAP2-1, KRTAP2-4, KRTAP24-1, KRTAP26-1, KRTAP3-1, KRTAP3-3, KRTAP4-1, KRTAP4-11, KRTAP4-12, KRTAP4-2, KRTAP4-3, KRTAP4-4, KRTAP4-5, KRTAP4-6, KRTAP4-7, KRTAP4-8, KRTAP4-9, KRTAP5-10, KRTAP5-11, KRTAP5-3, KRTAP5-7, KRTAP5-8, KRTAP8-1, KRTAP9-2, KRTAP9-3, KRTAP9-4, KRTAP9-8, KYNU, LACRT, LAG3, LAIR2, LAMB4, LAMC3, LAMP3, LCE3A, LCE3C, LCE3D, LCE3E, LCE5A, LCK, LCN2, LDB3, LDHD, LDLR, LENG9, LEP, LEPR, LGALS12, LGI3, LGR5, LHFPL7, LHX2, LIF, LILRA4, LILRA5, LILRB1, LILRB4, LIPG, LMNB1, LMO3, LMOD1, LMX1B, LOC730098, LOXL4, LPL, LRFN5, LRG1, LRIT2, LRP8, LRRC10B, LRRC17, LRRC20, LRRC26, LRRC55, LRRC8B, LRRN1, LTB4R, LTF, LUZP2, LYLDT1, LYN, LYPD1, MACROD2, MAD2L1, MAMDC2, MAP1LC3C, MAP3K9, MAP6, MAPK4, MAPK8IP1, MASP2, MAST1, MAT1A, MATN4, MB, MCM10, MDFI, MDGA1, MEFV, MELK, MERTK, MESP2, METTL27, MFHAS1, MFSD2B, MGAT3, MISP3, MKI67, MLC1, MLKL, MLXIPL, MMP1, MMP12, MMP24-AS1-EDEM2, MMP25, MMP3, MMP9, MOGAT1, MOGAT2, MPHOSPH6, MPZ, MPZL2, MRAP, MREG, MSLN, MSMB, MT3, MT4, MTCL1, MTFR2, MTURN, MUC1, MUC4, MUC7, MX1, MX2, MXD1, MYBL2, MYBPC1, MYEOV, MYH11, MYH14, MYH3, MYL4, MYMX, MYOC, MYOCD, MYOM2, NAALADL2, NABP1, NACAD, NAMPT, NAP1L2, NAP1L3, NBEA, NCALD, NCAM1, NCAPG, NCAPH, NCOA7, NDC80, NDNF, NECAB1, NEIL3, NEK2, NETO2, NEU2, NFKBIZ, NKG7, NLGN3, NLRP2, NLRX1, NMI, NNAT, NOCT, NOD2, NOS2, NOTUM, NPAS1, NPTX1, NPTX2, NPTXR, NPY4R, NPY4R2, NR1D1, NR1I3, NR3C2, NR4A3, NRN1L, NRXN1, NRXN2, NT5C3A, NTF3, NTM, NTN1, NTRK3, NUDT11, NUF2, NUP210, NUSAP1, NWD2, NXPH3, OAS1, OAS2, OAS3, OASL, OBP2A, OBP2B, OGN, OLAH, ORC1, ORC6, OSM, OSR2, OTOP3, OTUB2, OXGR1, P2RX1, P2RY10, P2RY4, PACRG, PAEP, PAK3, PALM, PAMR1, PAPLN, PARP14, PARP9, PARPBP, PAX9, PBK, PCDH20, PCDHB11, PCDHB16, PCDHB5, PCDHB7, PCDHGA2, PCDHGA3, PCDHGA4, PCDHGA5, PCDHGA6, PCDHGA7, PCDHGB2, PCDHGB3, PCDHGB4, PCDHGB5, PCK1, PCLAF, PCP2, PCP4, PCP4L1, PCSK1N, PCSK9, PDCD1, PDE6A, PDGFC, PDGFRL, PDK4, PDLIM3, PDSS1, PDZD4, PDZD7, PDZK1IP1, PDZRN4, PEBP4, PECR, PEG3, PELI2, PGBD5, PGLYRP2, PGLYRP4, PGM2, PGM5, PHACTR3, PHLDA2, PHYHD1, PHYHIP, PI15, PI3, PIEZO2, PIF1, PIP, PITX1, PITX2, PKIB, PKLR, PKMYT1, PLA2G2D, PLA2G2F, PLA2G3, PLA2G4B, PLA2G4D, PLA2G4E, PLAAT5, PLAC8, PLAT, PLBD1, PLCB4, PLCH2, PLCXD2, PLEK, PLEKHA6, PLEKHB1, PLEKHD1, PLEKHH1, PLIN1, PLIN4, PLK1, PLLP, PLN, PLPP7, PLSCR1, PM20D1, PNCK, PNLDC1, PNMA8A, PNMA8B, PNP, PNPLA3, PNPLA5, PNPLA7, POC1A, POLE2, POLQ, POLR2M, POLR3G, POPDC2, POU3F3, PPARD, PPARGC1A, PPARGC1B, PPIF, PPP1R1A, PPP1R1B, PPP1R3G, PPP2R2B, PRDM1, PRIMA1, PRKCB, PRKCQ, PRKG2, PRKN, PRLR, PROB1, PRPH, PRR11, PRR15L, PRRG3, PRSS21, PRSS22, PRSS27, PRSS3, PRSS53, PRUNE2, PRX, PSAPL1, PSCA, PTAFR, PTGDR2, PTH1R, PTN, PTPN21, PTPN22, PTPRU, PTTG1, PYGM, PYHIN1, RAB3B, RAB9B, RAD51, RAD51AP1, RAD54L, RADIL, RAET1G, RAET1L, RAI14, RAI2, RASGRP1, RBP4, RBPMS2, RCOR2, RDH16, RELL2, RELT, RETREG1, RGMB, RGS1, RGS20, RGS6, RGS9, RGS9BP, RHCG, RHOBTB3, RHOH, RHPN2, RIGI, RIMS4, RIPOR3, RNASE4, RND1, RND2, RNF128, RNF150, RNF222, RNF223, RNF225, ROPN1, ROPN1B, RORC, ROS1, RPL36A-HNRNPH2, RRM2, RSAD2, RSPH1, RSPH14, RTN4RL1, RTP4, RXRG, S100A12, S100A2, S100A7, S100A7A, S100A8, S100A9, S100P, S1PR4, SAA1, SAA2, SAA4, SACK1A, SACK1E, SAMD9, SAMSN1, SASH3, SBNO2, SCARA5, SCD5, SCGB2A1, SCGB2B2, SCGB3A1, SCIN, SCN3B, SCN7A, SCNN1D, SCO2, SCRG1, SCUBE1, SCUBE3, SDR9C7, SEC14L4, SEC14L6, SELE, SELL, SEMA3B, SEMA3D, SEMA3E, SEMA7A, SERHL2, SERPINA1, SERPINA12, SERPINA5, SERPINB1, SERPINB13, SERPINB3, SERPINB4, SERPINB9, SERTM1, SEZ6L, SFRP5, SFTPC, SGCA, SGCG, SGK2, SGO1, SGO2, SGSM1, SH2D1A, SH2D2A, SH3BGR, SH3GL3, SHC2, SHCBP1, SHF, SHISA2, SHOC1, SHROOM2, SIGLEC7, SIGLEC9, SIRPG, SIT1, SKA1, SKA3, SLA2, SLAIN1, SLAMF1, SLAMF6, SLAMF7, SLC13A2, SLC13A3, SLC14A1, SLC16A1, SLC16A10, SLC16A11, SLC16A6, SLC16A9, SLC17A7, SLC1A6, SLC22A17, SLC22A31, SLC23A2, SLC25A18, SLC25A34, SLC26A4, SLC26A9, SLC27A2, SLC28A3, SLC2A11, SLC2A4, SLC30A2, SLC35F1, SLC45A1, SLC46A2, SLC47A2, SLC52A3, SLC5A1, SLC5A9, SLC60A1, SLC6A14, SLC6A15, SLC6A16, SLC6A2, SLC7A1, SLC7A11, SLC7A5, SLC8A1, SLC9A2, SLCO4C1, SLITRK4, SLITRK6, SMIM1, SMIM10L2A, SMIM10L2B, SMOX, SMPD3, SNTB1, SNX10, SNX20, SOAT1, SOCS3, SORBS1, SOST, SOWAHB, SOX5, SOX7, SOX8, SP5, SP8, SP9, SPAG5, SPC24, SPC25, SPDEF, SPEG, SPIB, SPIN4, SPINK1, SPMIP6, SPOCK2, SPP1, SPRR1A, SPRR1B, SPRR2A, SPRR2B, SPRR2D, SPRR2E, SPRR2F, SPRR2G, SPRR3, SPRR4, SPTLC2, SRMS, SRPK3, SSPN, ST6GALNAC1, STAC, STAR, STARD4, STAT1, STEAP1B, STIL, STIMATE-MUSTN1, STK32A, STRIP2, STUM, STXBP6, STYK1, SUSD2, SYDE2, SYN2, SYNE4, SYNM, SYNPO2, SYP, SYPL2, SYT17, SYT5, SYT8, TAC1, TACC3, TACR2, TAFA5, TBC1D10C, TBX18, TCAF2, TCEAL2, TCEAL7, TCHH, TCHHL1, TCL1A, TCN1, TDO2, TEDC2, TESC, TEX101, TG, TGFA, TGM1, TGM3, TGM6, THRSP, TICRR, TIFAB, TIGAR, TIGIT, TIMD4, TIMP4, TK1, TLCD4, TLCD4-RWDD3, TLE2, TM4SF19, TMC4, TMC5, TMEM108, TMEM116, TMEM132B, TMEM132C, TMEM139, TMEM165, TMEM171, TMEM213, TMEM225B, TMEM240, TMEM252, TMEM255A, TMEM35A, TMEM45B, TMEM47, TMEM61, TMEM63C, TMEM86A, TMEM8B, TMEM91, TMIGD3, TMOD1, TMPRSS11A, TMPRSS11D, TMPRSS2, TMPRSS4, TMPRSS5, TMPRSS6, TMT1B, TNFRSF21, TNFRSF4, TNFRSF6B, TNIP3, TNMD, TNN, TNNC1, TNNC2, TNNI2, TNNT1, TNNT2, TNNT3, TOP2A, TPBG, TPPP, TPX2, TRARG1, TREM1, TREM2, TREML1, TREX2, TRIM14, TRIM22, TRIM45, TRIM55, TRIM58, TRIP13, TROAP, TRPM6, TRPV3, TRPV6, TSPAN1, TSPAN10, TSPAN2, TSPAN8, TTC39A, TTC9, TTK, TTYH1, TUBA8, TUBB3, TUBB4A, TYMP, TYMS, UBASH3A, UBE2C, UBE2L6, UBE2QL1, UBE2T, UBXN10, UCHL1, UGCG, UGT1A10, UGT1A7, UGT2A1, UGT3A2, UHRF1, ULBP2, ULK4, UNC93A, UPB1, UPK1A, UPK1B, UPK3B, UPP1, USP18, UST, VEGFD, VGLL2, VIT, VNN1, VNN2, VPS37D, VSNL1, VSTM2L, VTCN1, VWA2, WDR4, WDR72, WFDC12, WFDC2, WFDC3, WIF1, WNK2, WNT2, WNT2B, WNT5A, WNT6, WNT7B, WSCD1, XAF1, XCL2, XDH, XKR4, YBX2, ZBED2, ZBP1, ZBTB16, ZC3H12A, ZC3H12D, ZCWPW2, ZDHHC11, ZDHHC11B, ZDHHC15, ZDHHC21, ZFP2, ZFP28, ZIK1, ZNF135, ZNF273, ZNF404, ZNF415, ZNF418, ZNF423, ZNF471, ZNF528, ZNF577, ZNF665, ZNF667, ZNF677, ZNF737, ZNF853, ZP1, ZSCAN18, ZSWIM4, ZWINT
Column: JCMM-29-e70719-s001.xlsx-Table_S1-Supplementary_Table_S1_List_of_Differential_Express_Genes_DEGs_used_in_this_study

Genes (22): BUB1, BUB1B, CCNA2, CCNB1, CCNB2, CCNE1, CCNE2, CDC20, CDC25A, CDC25C, CDC45, CDC6, CDK1, CHEK1, ESPL1, MAD2L1, ORC1, ORC6, PKMYT1, PLK1, PTTG1, TTK
Column: JCMM-29-e70719-s001.xlsx-Table_S3-Unnamed_1

Genes (5): EHF, GAPDH, KRT16, KRT17, KRT72
Column: JCMM-29-e70719-s001.xlsx-Table_S5-Supplementary_Table_S5_List_of_Primers_used_in_this_study

Paper: PMC12266952
